Paper: PMC8693007
Source: Rummagene, which extracts columns of genes from supplementary tables. Genes are given as human symbols even where the study used another organism, and not in the table's order.

Column: mmc4.xlsx-SH-SY5Y_Synaptosome_MS-Table_S3_-_SH-SY5Y_Synaptosome_MSMS
Caption: postsynaptic membranes and postsynaptic density, were isolated from unfixed cells and processed by MS/MS (**Table S3**)  Table S3. SH-SY5Y Synaptosome MSMS, related to Figure 5
Genes (1958): STXBP1, LYN, NSUN2, MPDU1, CASP3, LIMS2, KRT6B, ACAA1, LRRC14B, GSTO1, EIF2A, PPT1, DCD, NDUFB3, MT-ND5, GLS, RANBP2, ABCB1, MAP2K1, PI4KA, ACTN4, ARFIP2, IPO7, GLCCI1, DHCR24, IL27, KLC4, COX7A2, PLEKHO1, NCDN, ACLY, HMGN2, DCAF7, GMPR2, MAOA, FAM162A, DNAJA2, SNAP25, STX16, RUVBL1, SUPT16H, BABAM2, PFKM, TAGLN3, FARP1, MYO5A, PAK2, RNF40, CUTA, WASF1, RASA1, GNAS, SEPTIN7, PTMA, CSNK2A1, NAT10, NAV2, NOP58, MVK, AP1G1, CSE1L, SLIRP, RBMS3, HNRNPH3, ACACA, MAN2B1, SAMD4B, LAMTOR1, RALB, RPL24, OCIAD2, TPT1, GSDME, HNRNPU, ZC3H18, PSAP, HARS2, CYBC1, ANXA4, NEFM, MCM6, SNX27, COX5A, COX4I1, HYOU1, APBA2, GNAQ, CHGA, ME2, CALU, SRP72, UBA3, PCBP2, PNMA3, RPL4, RHOA, HGS, KHDRBS1, FUBP3, AGPAT1, TFAM, GDI2, HAUS5, LARS1, XRCC5, RACK1, PPFIA3, CACNA2D1, QDPR, HRNR, PASK, PLS1, DHX16, STRN4, NNT, SART3, CRK, RPS9, CNOT11, MAP7, HSPE1, TPP2, CNTNAP3B, PTPN23, TUBGCP3, COG1, RPL18A, WNT8A, ANXA5, KPNB1, PTPN13, RHEB, PPP2CA, HECTD4, UBR1, NDUFS3, MGRN1, HNRNPC, PTRH2, RPL9, PTMS, IDH3B, AIMP2, AKR1B1, LRP1, ANP32E, ATL2, TUT7, RPL7, TBC1D5, CHCHD6, CAPZA1, SUCLG2, KRT71, COX6B1, PHB1, TXNRD1, XPOT, CPNE1, PLEKHA6, GSN, CNOT12, PNPLA8, STXBP3, GEMIN5, PRKACB, PRKCSH, PALM, NAA15, MFAP2, ALDOC, DARS1, PPA1, GAPDH, SFN, EDF1, SPAG9, NDUFA9, UQCRFS1, PABPC4L, PSMB3, S100A9, HTT, SMS, NASP, ILF3, ALDH7A1, TRAP1, IGFBP2, RAB8B, DYNC1LI1, DMD, LNPK, VGF, NUP188, DLST, RPL23, LONP1, ACHE, DNAJA1, ATP1A1, FLII, PDXK, HSPE1-MOB4, SET, LY75, RPS15, HSDL2, HSD17B11, PTP4A2, ACSL1, MT1M, ENO1, SMARCA5, VPS13C, DIS3, SLC1A4, SRSF1, TPP1, DSC1, RNF213, PPM1A, TRMT112, VARS1, RPL35, RPLP1, PRPF19, PUM3, FKBP2, FH, MDC1, TBC1D2B, MARCKS, ACOT7, MCM5, TCAF1, PLCXD3, H2BC14, ATP6V1B2, THY1, RPN1, PRSS2, SBSN, H2AZ2, MZT2B, UTP20, PPME1, EIF2S1, RPS16, FNTA, RPS4X, PIK3C3, SAMM50, KRT10, RPS5, ARL6IP5, DPYSL2, RPS3A, CCT4, ZFAND4, NACAD, AP3D1, PCCA, CLASP1, NPLOC4, SHOC2, KRT77, PDK3, SDHA, SLC25A10, TMEM41B, GNAI2, CLTC, PSMB1, PLIN3, KLC1, PPP1R7, MCC, PFDN2, PFDN1, GRN, AHNAK, HMX3, AK1, EXOC7, GPX4, KPRP, ARPC5L, VAMP2, ZYX, TIMM10B, CKMT1B, LYPLA1, SMCHD1, RDH11, SLC4A7, AKAP13, DUT, VPS26B, HMGN4, RPN2, TRIO, SEPTIN9, YARS1, CFL2, CSRP2, STMN1, MYO1C, LAMTOR2, PPP1CB, MTREX, STRIP1, EIF4B, SEPTIN6, SFXN3, MICAL1, DHPS, CBX1, BASP1, EMD, GNG8, NTMT1, CCT8, CCNY, SCP2, FASTKD4, ARL8A, AP3B2, RRAS2, SNCA, TNPO1, VCP, RFT1, PPIB, CCDC22, KIF21A, GCSH, CAPZB, CHMP2A, VAT1, SH3RF3, TERF2IP, PSMA6, MYO1D, MRPL40, EEF1D, ADGRG4, MRPL58, SRP9, ANXA2, SGPL1, SCYL2, SLC18A1, HSPA8, EIF2B4, PGK1, DBN1, L1CAM, YTHDF3, EXOSC6, MARCKSL1, IPO4, RPSA, OLA1, RPS20, AKAP5, DNAH14, DHRS7, MTHFD1L, FYN, BZW1, FAM120A, ATIC, UGDH, KRT3, SCG3, MAPK9, CPNE3, P4HA1, FSCN1, DHCR7, CLIP1, MYO1B, GANAB, COX5B, KRT17, PDAP1, FLOT2, EIF4A1, GNA14, EHBP1L1, PRRC2C, APOL2, TMPO, ATP5F1D, ARCN1, ZNF292, UCHL1, BRSK2, DSP, NELFE, MYO9B, ERP29, SEC61A1, NOLC1, UBE2D3, ANP32B, ARSB, STRAP, RP2, OGA, ALDH9A1, ENO2, TMEM167A, BROX, YWHAH, ATP4A, AAAS, KIF4A, RAB27A, DCAKD, PSMC1, EGF, RAB14, PAFAH1B3, BDH1, ALDH6A1, RPS27, TALDO1, PDP1, CLNS1A, SNX3, RAB3D, DBI, COPS5, PSMA3, GNG4, GRPEL1, MYL12A, TUFM, MAGED1, PSMA7, STRBP, SPTBN1, IQGAP1, RAB13, TUBG2, TMOD2, ACAD8, ZNF205, SEC31A, G3BP2, CRYZ, EIF4G1, SLC25A12, ELAVL3, SEC16A, HSD17B4, H3-7, GAL, CNBP, MT-ATP6, HNRNPA3, FIS1, CNOT9, RAB2B, ARHGEF7, RPL30, ACAT1, IDH3A, PRPSAP2, STOML2, ATP6V0A1, ACOX1, RAI1, SUMF2, ZNF496, ATP6V1F, UQCRH, ECH1, STIP1, HNRNPA1, PCSK1N, LRRC27, CPSF3, ETFB, UBXN1, RPL32, FOXO3, TUBB6, ABCB6, DPYSL5, VAPB, PPP2R5C, OVCA2, HSPBP1, POR, NUP155, NT5C1A, MCM4, CALD1, CAPN1, AMY1C, HDHD5, COG4, ATP5MG, UBQLN2, APRT, NIT1, IGFBPL1, VPS8, YWHAE, MRPS5, MRC2, PCNA, RNH1, KPNA2, FDFT1, PRDX3, EIF2S3, CPNE2, EPSTI1, RPS13, CAD, CREBBP, TMED10, TMSB4X, UBA1, DOCK6, CTSA, RPL5, ASL, DCTN6, ATP5F1A, CCT6A, RPS11, MKI67, ADGRV1, HSPA4, ALG5, NEDD8, SRRT, RPL19, HNRNPA2B1, RAB10, PSMC3, BRD4, PRKAA1, GPI, PRKDC, RPL13, PPP1CA, ATP5F1C, COX20, MPST, UNC5B, CSDE1, LDAH, ILF2, RHOB, PSMD13, ACSL3, EZR, CYB5R3, OSBPL9, FKBP1A, PSAT1, SRSF11, GBA1, HNRNPAB, NDUFS8, NDUFV2, PLXNB3, DEK, DDOST, TUBB2B, RHBDD2, GART, LAP3, KIF15, PRKCA, ALDH3A2, KRT16, EEF1B2, ERP44, GARS1, ESD, DECR1, DDX39B, TTYH3, PLBD2, LMNB2, ATP2B3, MYH9, EXOC1, RPS2, PCMT1, PSMB4, ATAD3A, PGM1, FXR1, ACTR2, DPM1, POLR1C, GGA1, HNRNPA0, CNOT1, CAPZA2, FETUB, EVPL, TXNDC5, RPL7A, DYNLRB1, DCX, GNS, PPAT, FUS, GNL1, CNDP2, EIF2B1, CCT2, ATP5PD, CPD, RAB27B, ZNRD2, ATP5PF, BLVRA, MTHFSD, CBR3, RPL15, HIP1R, SLC25A3, PNPLA6, ACTC1, CBR1, FIGN, CS, PA2G4, MRPL48, PRDX6, AP3M1, S100A8, IDH2, PTGFRN, MINPP1, PGRMC1, PICALM, SND1, HEXB, TXN, DTYMK, TSG101, SRSF3, DDAH1, HACL2, ELAVL4, SLC3A2, SEC23A, GCN1, NT5DC2, ADD1, COPS2, NAP1L4, SNU13, CACYBP, BIRC6, LDHA, TXN2, TPM4, NSA2, NCAM1, FBXO2, AK6, KIF23, SEC22B, MAT2B, PABPC1, UBE2V2, CSNK1D, VPS11, RAC1, MPG, RAD50, GFUS, EIF6, RPL23A, RPLP2, IMPA1, DDB1, UQCRC2, SCRN3, SH3BGRL3, NIPSNAP1, HSP90AA1, CBARP, HDHD2, SMARCA4, MGAT5, PAFAH1B2, PPM1E, SEZ6L2, ZCCHC3, KCNH8, ITGA1, UBE2O, SNRPD3, PPP2R5D, EPN1, PGD, NDUFA12, GRAMD1A, DDX3X, PC, LSM12, ILK, GLB1, NACA, EXD2, ALDH5A1, CNNM2, PPP1R12A, RAB7A, ADSL, PREP, HP1BP3, PDHB, ARMC9, HEXA, CSNK1A1, GPX1, PSMD3, U2AF1, RTCB, ATAD1, SSB, DARS2, TIMM50, FAM50A, PPP1CC, ABCF1, ARPC3, CTNNBL1, TMOD1, PSMA1, RAB6B, HEATR6, GNA11, WDR77, ATP5MF-PTCD1, KRT7, NR1I3, UBE2N, LSM14B, UQCR11, STUB1, RPS27A, USE1, FAU, PFAS, PFDN4, EIF2B5, CTNNB1, ARL3, HSPD1, PARP1, BCAP31, ASMTL, ZDBF2, ECHS1, RPS15A, RBP1, NBAS, NAP1L1, AP2S1, RAB5B, GRK3, SARS1, ACADM, RELA, HINT2, SMC2, GUK1, ANK2, FLNA, BPTF, SUMO3, SNRNP200, MCM2, PRXL2A, MRPL39, EIF3I, SH3GLB1, RPL22, ATXN2, EIF3B, HNRNPR, LMNB1, LUC7L2, ACTR10, SPTAN1, NDUFV1, OSTC, ST13, UBAP2L, FLNC, CHTOP, MCTS1, HBB, THOC2, EEF2, RPS29, NDUFA6, GFPT1, FSD1, RPS12, TSN, UGP2, KIF18B, RTCA, TPM1, EIF4G2, PRDX2, LARS2, PCOLCE, ALCAM, SRC, ZNF598, MAPK8IP3, NCAM2, MGST3, GRB2, NUCKS1, TJP1, PTBP1, MUC16, GNB2, MYO7B, MARS1, CPT2, SCAMP1, PRRC2A, USP44, RPS10, USO1, SLC25A13, MATR3, CAND1, GGCT, NDUFB10, PDIA3, KRT1, ACIN1, LGALS1, MACF1, RPL28, PAAF1, NDUFB4, TAGLN2, GSPT1, CAPRIN1, TUBB3, PPP2R5E, NIF3L1, RAVER1, TIMM8B, RPS18, PRCP, FXR2, SEC14L4, GTPBP1, GNPDA1, UGGT1, WDR1, TARDBP, PSMA4, MAP2, GLOD4, RIN1, RPS27L, RPL3, NEMF, NDUFA5, KIF5B, PRDX5, SARM1, SURF4, SLC7A1, GSTP1, PDXP, DDX5, ATP5PO, DSG1, CNP, DNAH17, DNM1L, AP3B1, PUM1, TCERG1, CRABP1, PSMC4, YTHDF2, PSMC6, CTPS2, HBA2, SCFD1, RAB3A, CD81, FERMT2, KPNA1, DIAPH1, RBM25, RPA2, DYNLL1, APEX1, CORO1A, EFTUD2, EMC2, RAB23, ETF1, MAP1A, TTC1, GSTK1, SORD, OAT, ARPP19, EPHA2, MAPK3, EIF3M, NUP93, NELFB, PKM, NDUFB1, RDX, SFPQ, NES, CNOT3, ATL1, STRN, RAP1B, RPS7, NAA60, CBX5, PPP2R1A, ATP7A, DCTN4, CEND1, LPCAT2, C7, MTDH, TES, PLOD1, MCRIP1, SGTA, CYB5R1, YKT6, FDPS, C2orf78, BOD1L1, APPL2, NEFL, PPP6C, SHD, SLC16A1, HNRNPL, STK25, SDF2, RANGAP1, TUBB4B, ADH5, ACP2, FIGNL1, HNRNPD, CALCB, PAIP1, LDHB, ESYT1, NHLRC2, CARHSP1, TMEM120A, DNM1, CORO1C, NRAS, BANF1, NDUFAB1, MAPK8IP1, ELMOD2, EPN2, EPRS1, MYL6, DYNC1H1, AP2B1, ALK, SYNJ2BP, H2AC6, RAB39A, XRCC6, ADAR, SUCLA2, ANP32A, TMA7, OSBPL8, RPL36A, TBCE, CHMP4B, DYNC1I2, KRT5, CDK1, SERPINH1, LARP7, FBXO3, SAR1A, FBLL1, PTPMT1, DNM2, TENM4, CEP192, PLCB3, CHGB, NPM1, SF3B2, SORL1, CCT3, COPA, TTN, SNX6, HSD17B10, VDAC1, MAPRE1, CDH2, KHSRP, AHCY, ATP6V0D1, SEC23IP, TUBB2A, RER1, MYO1A, NONO, DENND4A, ATXN10, HSPA9, IPO5, ENAH, KPNA3, KIF3A, PRC1, NUCB2, CNTN1, PLXNB2, TRIM28, CENPF, CDC37, VCL, DKC1, CARS1, PFN1, DNAJC10, HAGH, COL16A1, DPP3, DCTN3, MAP1LC3B, CLIC4, FKBP8, SNX4, DDX1, CUL5, CASP14, CYP26A1, UQCRC1, CFL1, LTA4H, APEH, MTPN, PSMD4, VAPA, PLCG1, MRPS27, TNS2, MTMR1, PYCR1, C1QBP, SNX2, GALNS, CPSF6, SHROOM3, KTN1, TCEA1, NDUFA13, ARHGEF1, MRI1, GRHPR, PGLS, PRUNE1, RPL21, ARHGAP32, WASF2, XPO1, LPGAT1, SKIC3, INA, ZC3HAV1, PRMT5, TUBA1A, MYEF2, OXCT1, IDH1, MACROH2A2, GNG2, STMN2, RPS3, SERBP1, FMNL2, PDCD5, BABAM1, CANX, SAE1, CFDP1, PRMT1, HELZ, PAICS, PSMD12, TSEN34, EIF2S2, IRGQ, TFRC, HSPA4L, PROSER3, ACO2, MDH2, VPS45, AGTPBP1, CYFIP1, CSK, TBCA, PURB, PMPCA, NLGN4X, ARL8B, MCM3, CSN1S1, LRRC8A, RAB2A, SRSF7, VDAC2, NFXL1, ATP5ME, YBX1, GPRIN1, SRI, RPA3, MRPL15, ALYREF, PSMD11, PSMD1, PLXNA3, CACNA1B, HNRNPUL2, SRP14, CAP1, SF3B3, NME1-NME2, KRT14, PIP4K2A, AP2A1, RFTN1, EXOC2, RETREG3, TGM2, SLC30A9, PSMC2, RPL6, KARS1, TANC1, EVL, MT-ND4, SEC63, COXFA4, KRT6A, NAPA, RPL38, ISLR2, NMT1, SLC25A1, JPT1, HSPA5, ARHGEF2, EHD1, SENP7, TMX2, KRT80, AMPD2, NAXE, PRPSAP1, BOLA2-SMG1P6, AIMP1, DSTN, HINT1, HADH, PDCD6, LMCD1, HMGB3, PTPA, CCDC47, MIF, API5, H1-5, DMTN, PLD3, NDUFS1, VAT1L, PFDN6, SEC23B, AASDHPPT, UNC45A, ALDH1B1, HRAS, PSMB2, SEPTIN5, PXDN, ATG3, UBR4, ACTR3B, RAB22A, EIF4H, TCEAL5, EIF4A2, COPG2, UBA6, UMODL1, DPYSL3, VBP1, MACROH2A1, DDX17, SYNCRIP, CORO1B, PSMB7, SMC3, ARF3, TGOLN2, CBS, MRPS35, FLG2, FEN1, AP2A2, PFN2, TMEM119, MCAM, UBA2, ACTG1, RAB11B, FAF2, TUBGCP2, CYB5B, SCARB2, RALY, PIN1, DLD, USP5, IGF2BP3, MRPS7, RHOT2, RPL31, RBM14, SRRM2, PARK7, PDCD6IP, USP14, POLD1, DTD1, RAB5A, PPFIA1, AUP1, NXF1, HSPH1, RPL37A, PRRT4, PHB2, MAT2A, ARL1, PSME2, COASY, EXOC3, RAB1B, TNPO3, SHMT2, RNF149, EEF1G, TUBB4A, RARS1, RAB21, RAB3C, SMPD3, WFS1, CLTB, DCTN1, KIF5C, DHX15, RAB37, SAR1B, TBL3, SCRN1, UBE3A, S100A14, GET3, RPS17, OCIAD1, BSG, CCT5, HEATR1, SFXN1, ALDH18A1, SNRPD1, THUMPD3, DST, MTX1, NPY, CPT1A, MRPS9, NSF, TBCB, SSX2IP, SELENOH, CSN3, RAN, H1-0, ADRM1, STK35, PDHX, NDUFS6, HUWE1, HPRT1, ARHGDIA, MPRIP, ATP5F1B, LANCL1, RPL26, IPO9, CMPK1, MAP1LC3A, RPL12, SNAP91, IGF2R, VPS26A, DPYSL4, RTN4, EXOC4, DHX36, TCOF1, WASHC5, TIMM13, ZNF469, UFM1, SRP68, MCM7, ERO1A, RPL13A, PEBP1, MRPS23, ASB15, PGRMC2, PSMB6, CRIP2, UQCC1, KRT73, MAGI2, ALB, LRPPRC, CTSD, JUP, EPB41L5, RPS23, DPP7, TLN2, LRRC59, CHMP5, NSDHL, HSPA1B, LETM2, DDX19A, SYNPO2, BAX, QARS1, MYBBP1A, DPM3, CDC42BPB, SNRPN, CBX3, PSIP1, RHOC, MYG1, ARHGAP33, LAMP1, SEPTIN11, ACAA2, DLAT, RUFY3, PGAM5, EIF3A, RABL3, PCDHGC3, DCTN2, HK1, PRX, DFFA, STAM, CCT7, USP7, YWHAG, RPL27A, VASN, EEF1A2, FLG, RPS25, PREPL, AKR1A1, SLC25A22, CNTLN, RIC8A, SCCPDH, SRSF2, VPS51, ASAP1, HIBCH, MRPS31, DDAH2, PPP1R3F, MAPT, ISOC1, UMPS, SNRPE, HNRNPH1, VKORC1L1, HADHA, SLC1A5, SIPA1L1, OGDH, CCDC150, RPL11, PNP, ATP12A, RPL18, FKBP4, SOD1, BAG6, PSMD7, XPO5, TEX10, PITPNC1, KRAS, FBXL18, CDK5, MRPL17, PPP5C, RBMX, YWHAQ, ELOC, BAHCC1, FARSB, FUBP1, APMAP, ATP5PB, GPC2, SUGP2, PRKAR2A, TMEM33, LGALS7, HNRNPUL1, NHERF1, GMPPA, TOMM34, EEA1, ARSA, CKB, COPG1, EIF2AK2, TPI1, PDIA4, GNAI3, MAP7D1, VPS29, HNRNPF, LAS1L, IGHMBP2, COL12A1, PRKACA, BUD31, LRRC47, PSMB5, PTGES3, HDGF, XPNPEP1, PHYHIPL, SLC25A6, NAGA, FARSA, TPD52, PABPC4, RALA, SCAMP3, NIPSNAP2, EIF3D, PRKAR2B, RPLP0, P4HB, NARS1, GYS1, BTF3L4, ARPC2, LYZ, SERPINA12, CHORDC1, ATP6V1A, CEP170, ATP13A1, RAB8A, NSFL1C, SLC25A24, ATP6V1G1, SEC61G, FLNB, CLINT1, SMC1A, IGFN1, SEPTIN2, ZNF593, PFKP, ARPC5, BUB3, NAA25, AGL, GNG5, PRAF2, PHPT1, AP2M1, MAGED2, SACM1L, DBH, PKN1, ECPAS, RHOT1, KATNAL2, RPS24, ETHE1, PSMD6, TSLIG3B, UBE2M, PTPN1, RNASET2, RPS19, LETM1, MYO9A, GTPBP4, DCAF1, FAR1, GLUD1, GLO1, OXSR1, KMT2C, GNB4, SCG2, CYFIP2, PSMA5, SV2A, IARS1, TBC1D24, DCHS1, ADGRB2, DDT, LMNA, RUFY1, GTF2I, GNB1, ABHD16A, GOT2, MDK, CYP26B1, COPB2, RBM28, NOTCH2, TKFC, CRACD, GNAZ, HSPB1, ABAT, FDXR, PGM3, ACP1, YWHAB, MFN1, ACTR3, H2AC12, RAB35, SRM, HMGB1, RPL17, PCNP, TPD52L2, NID1, CD276, CNN3, TXNDC17, LTB, DCTPP1, CISD2, S100A7, VPS18, GAMT, SH3GL1, DNAJC13, GNAO1, MCPH1, DCXR, TIMCC, SLC25A31, NEBL, NENF, TOMM70, PPIA, LOC112268437, ARF4, MTCL3, AAGAB, GEMIN4, TBL2, NUTF2, TACC2, GADD45GIP1, CAP2, MAPK8, FLT1, SLC25A5, EPHB2, ANXA6, RPS6, TUBB, RCC2, CALR, MAP2K2, G6PD, EEF1A1, ABCD1, LASP1, AKR7A2, RPL14, AARS1, REPS1, PTDSS1, LSS, SRP19, DHX9, UBQLN1, SMUG1, GLG1, WDR36, G3BP1, AK2, DDX6, CNTFR, FASN, IMMT, HNRNPK, MYH7B, TMOD3, DNAJC11, CTNND1, ABCE1, SLC25A4, COLGALT1, RTRAF, EML4, HSP90AB1, CLTA, HSPA12A, CASKIN1, AIDA, PCK2, ASAH1, EIF3CL, RAC3, HNRNPM, ATP1A3, PCBP1, PKP1, CTTN, ARPC1A, RUVBL2, CD59, FLVCR1, EDC4, IARS2, CHCHD2, MTHFD1, ALDH2, PDIA6, SETD3, DYNC1LI2, TCP1, MAP4, TRAPPC3, LLGL1, LIMCH1, CORO7, DYNLT1, STAB2, ABCD3, PHGDH, PPM1G, HNRNPDL, NOP56, SLC25A11, CPOX, ITGAV, TIMP2, RBM39, HARS1, XPO7, MAP1B, DRG1, ARPC1B, PCYT2, HADHB, GNAI1, ATP1B1, COPB1, ARF5, ARPC4, YWHAZ, BRIX1, STAU1, STX1A, DDX50, DCLK1, APOO, ETFA, SLC2A1, DYM, BID, PDE12, ACADVL, ACTBL2, NDUFS2, ITGB1, FKBP3, CTPS1, ECI2, SSR3, RNF214, MYCBP2, EMILIN1, CLIP2, VIM, PYGB, SCFD2, KRT9, NUDC, REEP5, PYM1, GRIPAP1, RPL35A, CWF19L2, EIF4A3, SLC12A9, PSMC5, HIBADH, DDX46, RPL10A, PLEC, PALLD, GAP43, SPRR1B, MYRIP, SLC5A2, AIP, ATP6V1E1, HSD17B12, H1-10, ELAVL1, SEC13, DCLK2, GMFB, LRRK1, BCAS3, ATP5IF1, CLPP, TMSB10, ACTL6A, GMPPB, TXNDC12, ACTN1, RAB5C, RNPEP, ANKZF1, RTL1, FLOT1, SEPTIN8, TPR, PPIH, GNE, EIF5, PTK7, MRPL12, ROCK1, MACROD1, NUDT21, ALDOA, TXNL1, PEPD, RECQL, EIF5A, UFD1, SRPRA, MAGEA10, CTSB, GAA, RPL10, PSME1, HIP1, TOMM22, HSP90B1, BPNT1, PSME3, NANS, ACTR1A, JPT2, GSTM3, RPL27, RAP2B, NARS2, RPL36, NCKAP1, MRPL3, RAB6A, MIA3, ASNS, RALGAPB, RAB18, GDI1, VPS35, LSM3, NOP9, VTA1, TLN1, LSAMP, TTI2, ISYNA1, KRT2, ESYT2, AFG3L2, PFKL, VWA5B2, CALM2, NEK9, VPS13D, H2BC3, MOB1B, SERPINB6, CLIC1, WARS1, CYCS, LSM7, CD151, RAB1A, KCNT2, PRDX1, PEA15, CKAP5, EIF5B, PDK1, KRT78, SNAP29, RPS28, RET, SURF1, LSM8, METAP1, AP1B1, TECR, VPS53, KIF2A, ATP2A2, OTUB1, IGFBP4, AGPS, DUS4L-BCAP29, VASP, TRIM40, PRPF31, MDH1, NUDT5, EIF4E, DOCK1, DAP3, RPS14, ACAT2, MAP1S, PAK4, GNA13, SYT1, CEP97, RPA1, FABP5, DIABLO, PRRC2B, TWF2, SNX1, RPS26, SHANK3, NDUFAF7, TOP2B, LUC7L, CACNA2D2, PDHA1, MANF, RPL34, BPHL, SRPK2, TANC2, SEC61B, DERL1, MON1B, PSMD2, EEF1E1, SYN1, SIGLEC15, HMOX2, SCRIB, KIF1A, EIF3F, SSBP1, PGAM1, ANXA11, KRT4, CENPV, NPEPPS, RPS8, DDX23, CCDC124, NME1, TBC1D10B, CETN2, IMPDH2, WASHC4, AHSA1, RBBP4, HPCAL1, EIF1AY, DHX30, RPL29, NUCLEOLIN, CRABP2, HDAC6, DDX21, KYAT3, RPL8, MAGI1, ATP9A, HMGB2, ATP6V1H
